Source: Rummagene, which extracts columns of genes from supplementary tables. Genes are given as human symbols even where the study used another organism, and not in the table's order.

Genes (15): ANG, APOA1, C5AR1, CCL2, CD40LG, CST3, CXCL12, CXCL5, ENG, FGF19, FGF2, FGF7, HAVCR2, PTX3, VCAM1
Column: Table3.XLSX-Integrated_Analysis-Corresponding_protein-coding_gene

Genes (5): CCL2, FGF2, FGF7, GAPDH, VCAM1
Column: Table1.DOCX-0-Name

Paper: PMC10982420
